Paper: PMC9064299
Gene lists read by software from the paper's tables and supplementary files (Rummagene). Names were converted to human gene symbols, whatever the organism studied; row order is not kept.

Column: elife-69255-fig3-data1.xlsx-3D-Figure_3D_Source_Data; elife-69255-fig3-data1.xlsx-3D-Unnamed_1
Caption: Genotoxic stress activates interferon responses
Genes (50): APOL6 BANK1 BATF2 C1R CASP1 CCL2 CCRL2 CD86 CDKN1A CSF2RB CXCL11 EPSTI1 FAS GBP2 HLA-B HLA-DMA HLA-DQA1 ICAM1 IDO1 IFI27 IFI44L IFITM1 IL10RA IL2RB IL6 IL7 IRF1 IRF7 IRF8 KLRK1 LAMP3 LGALS3BP NMI OAS2 PDE4B PSMB8 PSMB9 PTGS2 SAMD9 SAMD9L SELL SERPING1 SLAMF7 STAT4 TAP1 TNFSF10 UBA7 UBE2L6 XAF1 ZBP1

Column: elife-69255-fig3-data1.xlsx-S3D-Figure_S3D_Source_Data; elife-69255-fig3-data1.xlsx-S3D-Unnamed_1
Caption: Genotoxic stress activates interferon responses
Genes (24): BANK1 CD86 CDKN1A CSF2RB EPSTI1 GBP2 HLA-B HLA-DMA IDO1 IFI27 IL7 IRF1 IRF8 LAMP3 PDE4B PSMB8 PSMB9 PTGS2 SAMD9 SLAMF7 STAT4 TAP1 UBA7 XAF1

Column: elife-69255-fig1-data1.xlsx-1B-Figure_1B_Source_Data
Caption: Genotoxic agents promote B cell lymphoma 6 (BCL6) expression
Genes (33): ATR AXL BAG1 BANK1 BCL6 BLK BRAF CDKN1A CDKN1B CDKN2C CHEK1 CXCR4 DOCK9 DUSP5 EIF4E EP300 ERG GADD45A HSF1 MCL1 MERTK MYC NCOR1 NOTCH2 PCSK9 PIM1 PRDM1 RB1 RHOH SYK TNFAIP3 XBP1 ZEB2

Column: elife-69255-fig1-data1.xlsx-1B-Unnamed_1
Caption: Genotoxic agents promote B cell lymphoma 6 (BCL6) expression
Genes (32): ATR AXL BAG1 BANK1 BCL6 BLK BRAF CDKN1A CDKN1B CDKN2C CHEK1 CXCR4 DOCK9 DUSP5 EIF4E EP300 ERG GADD45A HSF1 MCL1 MERTK MYC NCOR1 NOTCH2 PIM1 PRDM1 RB1 RHOH SYK TNFAIP3 XBP1 ZEB2
